Paper: PMC4551908
Gene lists read by software from the paper's tables and supplementary files (Rummagene). Names were converted to human gene symbols, whatever the organism studied; row order is not kept.

Column: supp_gkv473_nar-03651-met-n-2014-File011.xls-Sheet1-Table_S3_Top_490_ranked_genes_identified_by_3CA_analysis
Caption: SUPPLEMENTARY DATA
Genes (346): RPL41 SH3BGRL3 HMGN2 TAGLN HNRNPH1 FRMD6 HSPB1 SERPINE1 RPS12 CEMIP ADD3 NARS1 RAB1A SELENOF CTSL TMSB10 PSMD2 AP2M1 EPAS1 HNRNPA2B1 ANTXR1 DCTD FTL RPS27 ASS1 EEF1A1 BGN RPS6 AP3S1 TOMM7 ENAH RPL9 RPL13 S100A6 HLA-C B4GALT1 TLN1 ZFP36L1 TMED2 ID2 CD44 LY6E RPL12 SLC1A5 SEC63 RPS18 CAPG MORF4L1 NUCKS1 RPL28 CTSZ FSTL1 EEF1D PCOLCE FUS CALR PTMA CMPK1 ZFAND3 PRKCSH CRTAP MMP2 RPS10 PSAP COL3A1 NDUFV1 CCNI RAI14 MANF CCDC80 RPS27L PTP4A2 CAPNS1 IGFBP4 FGFR1 SPARC PARVA BAG6 C11orf58 RHOA PTMS TPM1 SORBS3 ARPC5 PTP4A1 RCN3 GNB1 SAP18 PIK3C3 CCN1 FLOT1 LTAP1 MME COL6A3 AP2A2 ENO1 C3 BZW1 ATP5F1B ACADVL MORF4L2 SNRPD2 LRP1 TMEM123 RNH1 TFRC EXT1 DBI CRIM1 ZBTB38 PRPF8 RPL24 NAGK GADD45B DDIT4 ANXA5 DYNLRB1 YBX3 SOD2 SERPING1 COL5A2 SERPINF1 EMP3 TRAM1 RABAC1 NFE2L1 TMEM59 RPL15 CARHSP1 RPL7 RPS23 OAZ1 TNFRSF11B AZI2 NFIX FLNA SAP30BP CTHRC1 OAT TXNRD1 EFEMP1 SEC22B FBLN1 ARPC2 TGFBI LDHA TALDO1 SEMA3C PPP2R1A SULF1 FXYD5 APP RPL10A CFL1 PTPN12 NQO1 H3-3B WNT5A RPL37 SERPINE2 RPL8 CD63 CRISPLD2 CAVIN3 DCTN2 TM9SF3 LMAN2 TPM2 NREP GLS CALM3 FLII SAR1A ATF4 CALD1 OLFML3 COL16A1 BSG TRIM28 RAN CDKN1A CLIC4 S100A10 MYLK ABI3BP PICALM LGALS3 EIF3L COL5A1 FTH1 SEC61A1 CHD3 ANXA11 CHD4 EDF1 RPL37A RPL31 P4HB PPIA RPL19 TMBIM6 CYBA COPB2 RPS19 RAB7A ARMCX2 TXN OSTC RAB2A RPL35A DYNLL1 SEC23A UGCG GREM1 LGALS1 ATP6AP2 DYNC1H1 TMEM109 INPPL1 CITED2 ITGB1 BAX SLC38A2 PTRH2 ATP2A2 ANXA2 NRP1 IFI16 POLR2L ERH RPL30 CD81 ISG15 UCHL1 ELOB S100A11 RPS14 ATP1B3 RPS27A RPL38 IFI6 CNN2 COL12A1 PAPOLA PCBP1 TUBB6 PSMB3 HNRNPM TNS3 WDR1 HDLBP CAPZA2 HERPUD1 STC2 ELN DCN LAMB2 FBN1 SGCE PXDN SEC24D TUBB LMCD1 CCN2 ARL1 RPLP1 ADAMTS1 CORO1C APLP2 EIF3E DYNC1LI2 PRDX1 RPL11 IL6ST LMNA GSTP1 COX6B1 RPL27 RPS4X PPIB MXRA7 EIF4G1 PABPC1 RNF10 COL1A2 EIF1 HNRNPD FAM114A1 ANPEP GUK1 SERPINH1 LOX PSMA3 RPS16 THBS1 LTO1 SEPTIN11 PLOD2 DDB1 COPS6 ARF4 RPS24 RPL14 SLC3A2 MGST3 GNAS EFEMP2 CALU RPLP0 VIM TPM4 MMP14 PKM RPL34 SQSTM1 UBL5 TMSB4X COL6A1 FYN NAPA IFITM3 RAB34 ASPH PGK1 CALCOCO2 BNIP3L MFGE8 IGFBP3 ANXA1 TUBB4B STAT1 TAGLN2 RPL23 RTN4 SND1 IL6 PDE4DIP RPS25 DRAP1 TSPAN4 ELL2 AHNAK NCKAP1 SRRT COX7A2 CAP1

Column: gkv473.nxml--Term
Caption: of transcription factor binding sites in related promoters using one-sided Fisher's exact test (Table **2**)  Potential transcription factors regulating age-related target genesTF binding sites for up-regulated genesELK1MAZRPAX5NRF2SP1ARNTAHRARNTYY1ROAZTF binding sites for down-regulated genesMEF2SOX5HLFEVI1FOXJ2FOXO4CDPPOU3F2FOXO1
Genes (13): FOXO1 ELK1 FOXO4 POU3F2 MECOM SOX5 SP1 ARNT PATZ1 FOXJ2 YY1 HLF PAX5
